Source: Rummagene, which extracts columns of genes from supplementary tables. Genes are given as human symbols even where the study used another organism, and not in the table's order.

Genes (5): CAPN1, CAPN2, CCNE1, ELANE, GAPDH
Column: DataSheet1.pdf-0-Gene

Paper: PMC12434046
